Paper: PMC9898201
Source: Rummagene, which extracts columns of genes from supplementary tables. Genes are given as human symbols even where the study used another organism, and not in the table's order.

Column: JBMR-38-288-s002.xlsx-Table_S6-Supplemental_Table_S6_Genes_differentially_expressed_between_fracture-derived_EREG-high_and_EREG-low_cells
Caption: Green PCR Master Mix (Thermo Fisher Scientific). Primers sequences are listed in Supplemental Table **S1**  Supplemental Table S1. Primer Sequences for Expression Analysis Supplemental Table S2. Gene Set Enrichment Results for Positive Associations With Osteogenic Pseudotime in Iliac Crest Cells Supplemental Table S3. Gene Set Enrichment Results for Negative Associations With Osteogenic Pseudotime in Iliac Crest Cells Supplemental Table S4. Proportion of Fracture‐Derived Cells by EREG Expression at Each Osteogenic Time Point Supplemental Table S5. Number of Single Cells Genotyped and Tested for Osteogenic Differentiation Supplemental Table S6. Genes Differentially Expressed Between Fracture‐Derived EREG‐High and EREG‐Low Cells Supplemental Table S7. Gene Set Enrichment Results for Significant (FDRq < 0.10) Positive Association With EREG‐HIGH Cells Supplemental Table S8. Gene Set Enrichment Results for Significant (FDRq < 0.10) Negative Association With EREG‐HIGH Cells Supplemental Table S9. Comparison of Gene Sets Significantly Repressed in EREG‐HIGH Cells and Activated in Murine Fracture Calluses  Click here for additional data file
Genes (1989): A1BG, AAAS, AARS1, ABCA1, ABCB8, ABCC9, ABHD10, ABHD12, ABHD18, ABHD2, ABI3BP, ABLIM1, ACAA2, ACBD3, ACD, ACKR3, ACTA2, ACTRT3, ACVR2A, ACVRL1, ADAM10, ADAM12, ADAM9, ADAMTS1, ADAMTS14, ADAMTS2, ADAMTSL5, ADARB1, ADAT1, ADCK1, ADCY3, ADCY4, ADGRF5, ADGRG1, ADGRL2, ADGRL4, ADIRF, ADISSP, ADPGK, ADPRS, ADRM1, ADSS2, ADTRP, AEBP1, AFAP1L1, AFF3, AFG3L2, AGK, AGMO, AGPAT2, AHCY, AHDC1, AIG1, AIM2, AIP, AK1, AK5, AKAP12, AKR1C3, ALDH1B1, ALDH2, ALDH3A2, ALDOA, ALG1, ALG14, ALG8, ALKBH5, ALPL, AMBRA1, AMDHD2, AMIGO2, AMZ2, ANGEL2, ANGPT1, ANGPTL4, ANK2, ANKRD1, ANKRD10, ANKRD34A, ANKRD40, ANLN, ANO10, ANOS1, ANPEP, ANTXR1, ANXA7, AOPEP, AOX1, AP1S2, AP1S3, AP2M1, AP2S1, AP3S1, APBB1IP, APOBEC3B, APOBEC3C, APRT, ARB2A, AREG, ARF1, ARF4, ARF5, ARG2, ARHGAP20, ARHGAP22, ARHGAP28, ARHGAP29, ARHGAP32, ARHGAP5, ARID5B, ARK2N, ARL4A, ARL8A, ARL9, ARMH4, ARNT2, ARPC1A, ARPC1B, ARPC4, ARRDC3, ARSA, ARSJ, ASAH1, ASAP3, ASB5, ASDURF, ASMTL, ASPN, ASS1, ATF5, ATG3, ATG7, ATP10A, ATP2B1, ATP2B4, ATP5F1A, ATP5F1B, ATP5F1D, ATP5MC1, ATP5MJ, ATP5PO, ATP6AP1, ATP6V0B, ATP6V1A, ATP6V1C1, ATP8B1, ATP9A, ATPAF1, ATPSCKMT, AUH, AURKAIP1, AVL9, B4GALT1, B4GALT4, B4GALT5, BACE2, BAG2, BAIAP2L1, BAIAP2L2, BAX, BAZ2B, BCCIP, BCL2A1, BCL2L13, BCL3, BDKRB2, BDP1, BEND7, BET1, BEX3, BGN, BHMT2, BICD2, BIRC5, BLOC1S4, BRCA1, BRCA2, BRIX1, BTBD10, BTBD16, BTN3A2, BUD23, BUD31, C11orf71, C11orf91, C11orf98, C19orf18, C19orf47, C1GALT1, C1QBP, C1R, C1RL, C1orf198, C2CD2, C2CD5, C3orf52, C3orf80, C6orf120, C6orf89, C8orf44-SGK3, C9orf153, CA13, CACNA2D3, CADM1, CALD1, CALHM5, CALM2, CALM3, CAMK1G, CAMTA2, CAPN5, CARD10, CARD19, CAV1, CAVIN1, CBR1, CBR3, CBX1, CBX5, CBX6, CCDC110, CCDC124, CCDC148, CCDC191, CCDC25, CCDC77, CCDC91, CCIN, CCL26, CCL5, CCN2, CCN4, CCN5, CCNB1, CCND1, CCPG1, CCSAP, CCT5, CCT6A, CCT7, CD200, CD24, CD2BP2, CD302, CD44, CD46, CD55, CD59, CD63, CD82, CD99, CDA, CDC20, CDC25C, CDC40, CDC42BPA, CDC42EP2, CDC42EP4, CDCA2, CDCA4, CDCA7L, CDH11, CDH2, CDH4, CDIPT, CDK15, CDK20, CDK4, CDK5RAP2, CDKN3, CDT1, CDYL, CEBPD, CEBPZ, CELF2, CEMIP, CENPH, CENPL, CENPM, CENPO, CENPW, CENPX, CEP112, CEP55, CERS6, CFAP53, CFAP68, CFB, CGNL1, CGREF1, CGRRF1, CHCHD2, CHEK1, CHID1, CHKB, CHN1, CHRM3, CHST15, CHST7, CIAO1, CIAO2A, CIP2A, CIT, CKAP2L, CKLF, CLCF1, CLCN3, CLDN11, CLEC2D, CLEC3B, CLGN, CLIC3, CLPB, CMC4, CNN2, CNN3, CNNM4, CNPY2, CNTN3, COA4, COA6, COL10A1, COL12A1, COL13A1, COL14A1, COL15A1, COL1A1, COL1A2, COL27A1, COL3A1, COL5A1, COL5A2, COL8A1, COL8A2, COLEC12, COMMD4, COMP, COPE, COPRS, COPS6, COPS7A, CORO1B, CORO2B, COTL1, COX20, COX4I1, COX6C, COXFA4, CPE, CPEB1, CPEB3, CPED1, CPM, CPSF3, CPXM1, CREB5, CREBRF, CRELD1, CRELD2, CRH, CRISPLD2, CRTAP, CRYAB, CRYBA1, CRYBG1, CRYZ, CS, CSGALNACT2, CSNK1E, CTF1, CTNNAL1, CTNNB1, CTNNBL1, CTPS1, CTSB, CTSC, CTSL, CTTN, CUEDC2, CUL2, CUL7, CUTA, CWC22, CXCL1, CXCL12, CXCL6, CYB5A, CYCS, CYP1B1, CYRIA, CYYR1, DAAM1, DAB1, DAP3, DAXX, DAZAP1, DBF4B, DBR1, DCAF13, DCBLD2, DCLK1, DCLRE1B, DCSTAMP, DCTD, DCTN1, DDAH2, DDIT4, DDX19B, DDX24, DDX39A, DDX50, DDX56, DDX60, DDX60L, DEDD2, DEGS1, DENND1A, DENND6B, DEPDC5, DGCR6L, DGCR8, DGKD, DGKH, DHFR, DHRS3, DHX33, DIAPH3, DISP1, DLC1, DLD, DLG2, DLG5, DMAC1, DMAC2L, DNAAF5, DNAJB11, DNAJB12, DNAJC10, DNAJC11, DNAJC12, DNAJC17, DNAJC18, DNAJC25, DNAJC3, DNAJC4, DNAJC9, DNALI1, DNASE1, DNER, DNMBP, DNPH1, DOCK1, DOCK10, DOCK11, DOK1, DOK5, DPF3, DPH2, DPH5, DPP4, DPT, DPYSL3, DRAP1, DRC11, DSE, DSTN, DTD1, DTL, DTYMK, DUS4L-BCAP29, DUSP14, DUSP23, DUSP5, DYNC2I2, DYNLT1, DYNLT2B, DYRK2, EAF2, EBF1, EBF2, EBF3, EBNA1BP2, ECHDC2, ECI2, EDA2R, EDEM2, EDIL3, EEA1, EEF1D, EEF1G, EEF2, EFEMP1, EFNA5, EFR3B, EFTUD2, EGFR, EHD2, EIF1AX, EIF2B3, EIF2S3, EIF3E, EIF3I, EIF3K, EIF3L, EIF3M, EIF4A1, EIF4EBP1, EIF4EBP2, EIF4G2, EIF5A, ELAC2, ELFN2, ELK3, ELOVL6, ELP5, EMB, EMC3, EMD, EMG1, EMP3, ENAH, ENDOD1, ENDOV, ENG, ENO1, ENPP4, EPB41L4B, EPC1, EPHA3, EPHA4, EPHB1, EPHB2, EPN2, EPS8, ERBIN, ERCC8, ERGIC3, ERLIN1, ERLIN2, ERP29, ESM1, ETFB, ETS2, ETV1, ETV6, EVA1A, EVA1B, EVI2A, EXOSC10, EXOSC2, EXOSC4, EYA1, EZR, F2, F2R, F2RL1, F2RL2, FADS2, FAF2, FAIM2, FAM107B, FAM13B, FAM13C, FAM168A, FAM180A, FAM187A, FAM20C, FAM216A, FAM221A, FAM229B, FAM234B, FAM3A, FAM43B, FAM89B, FANCB, FANCD2, FAP, FAR2, FARSA, FASTKD4, FAT1, FBH1, FBLIM1, FBLN1, FBLN7, FBN1, FBN2, FBXL14, FBXO17, FBXO32, FCRLA, FCRLB, FDXACB1, FEM1B, FEZ1, FGF13, FGF5, FGF7, FGFR1, FGFR2, FHAD1, FHL1, FIBIN, FIBP, FIGN, FKBP11, FKBP9, FLG, FLNB, FMN2, FN1, FNDC1, FOSL1, FOSL2, FOXC2, FOXD2, FOXK2, FOXM1, FOXN2, FOXO1, FRAT2, FRRS1, FRY, FSTL1, FTO, FUCA2, FUS, FUT8, FXYD5, FYN, FZD3, G0S2, G6PC3, GABRR2, GADD45B, GADD45GIP1, GALNT3, GALNT4, GALNT6, GAPDH, GARS1, GAS7, GATA3, GCLC, GCLM, GCSH, GEM, GET3, GFPT2, GFUS, GGH, GINS4, GJA1, GLCE, GLE1, GLI1, GLI3, GLIPR1, GLIPR2, GLIS1, GLIS2, GLRB, GLRX, GLRX2, GLS, GNAI1, GNAI3, GNG11, GNPNAT1, GOLGA3, GOLGA8A, GOLGA8B, GOLM2, GOT1, GOT2, GPAA1, GPC6, GPN3, GPNMB, GPR108, GPR135, GPR183, GPRASP3, GPRC5A, GPX4, GRAMD2B, GREM1, GRIK2, GRPEL1, GSDMD, GSN, GSTM1, GSTM3, GSTO1, GTF2A1, GTF2E1, GTF2H3, GTF2IRD2, GTF3C3, GTPBP10, GTPBP4, GUCY1B1, GXYLT2, GYG2, GYS1, H2AC25, H2AZ1, H2BC4, H4C3, HACD2, HACD3, HADHB, HAPLN1, HARS2, HAUS4, HAUS6, HAUS7, HAX1, HBP1, HCCS, HCFC2, HDHD3, HECA, HECTD2, HEG1, HELLS, HEPH, HERC6, HESX1, HGH1, HIP1, HIPK2, HIVEP3, HLA-E, HMBOX1, HMBS, HMCES, HMGA1, HMGA2, HMGB2, HNF4G, HNMT, HNRNPA0, HNRNPA1, HNRNPH1, HOXA10, HOXA13, HOXA3, HOXA5, HOXA7, HOXC10, HOXD9, HPRT1, HPS1, HPS5, HRAS, HRH2, HS6ST1, HSFX4, HSPA5, HSPA9, HSPB6, HSPD1, HSPE1-MOB4, HTR1F, IAH1, IBSP, IDH3A, IDH3G, IER3, IER5L, IFI35, IFI44, IFIT3, IFITM1, IFITM10, IFITM2, IFITM3, IFNAR2, IFRD1, IGF2BP2, IGFBP3, IGFBP6, IGFBPL1, IGSF10, IKBKE, IKBKG, IKZF2, IL13RA1, IL16, IL6ST, IL7R, ILKAP, IMMP2L, IMP4, IMPACT, INAFM2, INCENP, INHBA, INHBE, INKA2, INSIG1, INSR, INSYN2B, INTS11, INTS13, INTS3, INTU, IPO5, IPO9, IQGAP3, IRAK3, IRX2, IRX3, IRX5, ISCA2, ISLR, ISOC2, ITGA11, ITGA4, ITGA6, ITGB3BP, ITGB5, ITGB8, ITPRID2, JAK1, JAM2, JHY, JMJD6, JUND, KAT14, KATNB1, KCNC4, KCND1, KCNE4, KCNH1, KCNJ15, KCNJ8, KCNK15, KCNK2, KCNMA1, KCTD9, KDELR3, KDM3B, KDM4B, KEAP1, KHDRBS3, KIAA1217, KIF15, KIF1C, KIF22, KIF24, KIF26B, KIF4B, KIRREL3, KITLG, KLHL24, KLHL35, KLHL8, KMT5C, KRABD1, KRR1, KRT19, KRT34, KRTAP1-5, KRTAP2-3, KRTCAP2, LACC1, LAMA1, LAMA4, LAMB3, LAMC1, LAMP2, LAMP5, LANCL3, LARP1, LARP6, LASP1, LBH, LBR, LCMT1, LCMT2, LCTL, LDHB, LDOC1, LGALS3, LGALS3BP, LHFPL2, LHFPL6, LIF, LIMA1, LIMS3, LIN7A, LIN7B, LMAN2, LMCD1, LMLN, LMO4, LMO7, LMOD1, LNX1, LOC102724594, LOXL2, LOXL3, LPAR1, LPCAT2, LPCAT4, LPIN3, LPP, LRATD1, LRFN5, LRMDA, LRPAP1, LRPPRC, LRR1, LRRC15, LRRC17, LRRC19, LRRC23, LRRC32, LRRC41, LRRC7, LRRC75A, LRRN1, LRTOMT, LSM10, LSM4, LSM7, LSP1, LSS, LTBP1, LTBR, LUM, LY96, LYG2, LYN, LYSMD1, M6PR, MAB21L2, MACF1, MAF, MAFF, MAGED2, MAGED4, MAGED4B, MAGOH, MAP1LC3C, MAP2K3, MAP3K20, MAP4K2, MAPK13, MAPK8IP3, MAPKAPK2, MAPRE2, MARCKSL1, MARK2, MARK4, MARS1, MAT2A, MBNL2, MBTPS2, MCM10, MCM6, MCRS1, MCTP2, MDH2, MDK, MDM2, MEAF6, MEAK7, MECOM, MEF2D, MEGF6, MEOX2, MET, METRN, METTL1, METTL22, METTL23, METTL2A, METTL9, MEX3D, MFAP2, MFAP3L, MFAP5, MFHAS1, MFSD2A, MGLL, MGMT, MGP, MGST1, MGST3, MICAL2, MICOS13, MIDN, MIMS2, MINDY2, MIOS, MISP3, MLF2, MLST8, MMD, MMP1, MMP19, MMP2, MN1, MOCOS, MOK, MORF4L1, MOSPD1, MOXD1, MPC2, MPG, MPI, MPP1, MRAP2, MRFAP1, MRM1, MRM2, MRPL14, MRPL21, MRPL4, MRPL41, MRPL46, MRPL51, MRPL52, MRPS18B, MRPS27, MRPS30, MRPS6, MSANTD2, MSS51, MT1E, MT1M, MT1X, MT2A, MTAP, MTCH2, MTF1, MTFR1L, MTM1, MTMR14, MTPAP, MTSS1, MTX2, MUSK, MXRA8, MYBBP1A, MYH9, MYL12A, MYL6, MYL6B, MYLK, MYO19, MYO6, N4BP2L1, N4BP2L2, NAA10, NAA25, NACA, NAGA, NAGK, NALF1, NAMPT, NAP1L5, NAT10, NAT9, NAV2, NBN, NCAM1, NCAM2, NCAPH, NCOA4, NCOR1, NDC1, NDC80, NDRG4, NDUFAF2, NDUFAF4, NDUFB9, NDUFC1, NDUFC2-KCTD14, NDUFS5, NECAB1, NECAB3, NEDD4L, NEK10, NEK11, NEK2, NEK8, NES, NETO2, NF1, NF2, NFIA, NFKB1, NFKBIE, NFRKB, NFXL1, NHP2, NIBAN1, NINJ2, NIP7, NLGN1, NLGN4X, NLRX1, NME1, NME2, NME9, NMRK1, NMT2, NNAT, NNMT, NOB1, NOC2L, NOG, NOL12, NOL9, NOLC1, NOP14, NOP16, NOP56, NOTCH3, NPM1, NPM3, NPPA, NPR3, NPTN, NQO1, NR2C2AP, NR2F2, NR3C1, NRBF2, NRIP3, NRM, NRP1, NRP2, NSD2, NSMCE1, NSUN2, NT5DC2, NT5E, NTF3, NTM, NUAK1, NUAK2, NUBPL, NUCLEOLIN, NUDCD1, NUDT16L1, NUDT7, NUP153, NUP155, NUP160, NXN, NXT2, NYNRIN, OAF, OAZ1, OCRL, ODAD2, ODC1, OGFOD1, OGFRL1, OGG1, OLFML1, OLFML2B, OLFML3, ORAI1, ORC1, OSER1, OSGEPL1, OXA1L, OXSM, OXTR, P2RX4, P3H2, PABIR3, PAFAH2, PAICS, PAK3, PALLD, PALM3, PAM16, PAMR1, PAQR5, PARD3B, PARP12, PARVA, PAWR, PAX3, PBDC1, PBK, PCDH10, PCDH7, PCDHGA8, PCGF1, PCLAF, PCLO, PCMT1, PCMTD1, PCMTD2, PCOLCE2, PDE1C, PDE4B, PDE5A, PDGFRL, PDHB, PDIA6, PDLIM2, PDP2, PDPN, PDSS2, PDXP, PEAR1, PEG10, PERP, PEX11B, PEX16, PEX3, PEX7, PFAS, PFDN2, PGAM1, PGAM4, PGAP2, PGAP4, PGM2, PHACTR2, PHB1, PHB2, PHF19, PHGDH, PHLDA1, PHLDA2, PHLDB2, PHOSPHO2, PI4K2B, PIANP, PIAS3, PIEZO2, PIGN, PIGS, PIGW, PIGY, PIKFYVE, PIM1, PIWIL2, PKMYT1, PLA1A, PLA2G4A, PLAAT3, PLAU, PLAUR, PLCB4, PLCL1, PLEKHA5, PLEKHG2, PLEKHH2, PLIN3, PLOD2, PLPP4, PLXDC1, PLXDC2, PLXNA4, PMAIP1, PMEPA1, PMM1, PMPCA, PNKP, PNMA1, PNPLA4, PNPLA6, POC5, PODN, PODNL1, PODXL, POGLUT3, POLA2, POLDIP2, POLG, POLI, POLL, POLR1E, POLR1H, POLR2E, POLR2F, POLR3G, POLRMT, PON2, POP4, POSTN, PP2D1, PPAN, PPARG, PPARGC1B, PPAT, PPIA, PPM1A, PPP1CA, PPP1R14C, PPP1R15A, PPP1R37, PPP2R1A, PPP2R1B, PPP2R3A, PPP2R3C, PPP2R5A, PPP4R1, PQBP1, PRADC1, PRC1, PRDM10, PRDM6, PRDX3, PRDX5, PRELP, PRICKLE1, PRICKLE2, PRKCA, PRMT1, PRMT3, PRMT5, PROCR, PROSER3, PRPF38A, PRR14, PRR16, PRRC2A, PRRX2, PRSS23, PRSS3, PSD3, PSG5, PSMA7, PSMB10, PSMB7, PSMC5, PSMD8, PSME2, PSMG3, PSMG4, PTER, PTGFR, PTGIS, PTGR1, PTGR3, PTGS2, PTK7, PTPMT1, PTPN13, PTPN18, PTPN2, PTPRE, PTPRN2, PTPRS, PTRH1, PTRH2, PTTG1IP, PTX3, PUF60, PURA, PXN, PYURF, QDPR, QPCT, QPRT, QRSL1, QTRT2, RAB11B, RAB1B, RAB24, RAB32, RAB3B, RAB7A, RAB8A, RAB8B, RAB9A, RABAC1, RABEPK, RAC2, RACK1, RALB, RAMP2, RANBP17, RANBP3L, RANBP6, RANGAP1, RANGRF, RAP1A, RAP1GAP2, RAP2C, RARS1, RASL11A, RASSF8, RBFOX2, RBM14, RBM45, RBMS1, RCAN1, RCAN3, RCOR3, RDH10, RDH5, RECK, REEP5, REST, RETSAT, REV3L, REX1BD, REXO2, REXO4, RFNG, RFXANK, RGMB, RGS10, RGS16, RGS20, RGS3, RGS4, RHOBTB2, RHOBTB3, RHOC, RHOG, RIC8A, RINL, RLIG1, RNASEH2A, RNASEH2B, RNASEH2C, RND3, RNF11, RNF139, RNF182, RNF34, RNF4, RNF6, RNH1, ROBO1, RPA3, RPAP1, RPF2, RPL10, RPL11, RPL13, RPL13A, RPL14, RPL15, RPL17, RPL18, RPL18A, RPL19, RPL22L1, RPL23A, RPL26, RPL26L1, RPL29, RPL3, RPL32, RPL35, RPL37, RPL4, RPL5, RPL7A, RPL8, RPLP0, RPP40, RPS14, RPS15, RPS16, RPS18, RPS19BP1, RPS23, RPS3, RPS6, RPS6KA2, RPS6KA6, RPS6KB2, RPS7, RPS8, RPS9, RPSA, RRN3, RRP12, RRP9, RRS1, RSRC1, RUBCN, RUNX1T1, RUNX2, RUNX3, RUVBL2, S100A10, S100A11, S100A16, S100A4, S1PR2, SACS, SAE1, SAFB, SAMD5, SAR1A, SASH1, SATB1, SATB2, SAYSD1, SBSN, SCAF11, SCAMP3, SCD, SCFD2, SCG2, SCG5, SCMH1, SCML2, SCUBE3, SCYL1, SDC3, SDHA, SDHAF2, SELENOH, SELENOT, SEMA3A, SEMA5A, SEMA6A, SEMA7A, SENP5, SEPSECS, SEPTIN8, SERAC1, SERF1A, SERF1B, SERINC2, SERPINB6, SERPINB7, SERPINB8, SERPINB9, SERPINE1, SERPINE2, SERPINF1, SERPINI1, SESN3, SETD9, SETDB2-PHF11, SF3B2, SFR1, SFRP4, SFT2D2, SFXN2, SFXN4, SGCE, SGF29, SGK1, SH2B3, SH3YL1, SHISAL1, SHMT2, SHOX, SHOX2, SHTN1, SIGMAR1, SIL1, SIPA1L2, SIRT2, SIVA1, SIX1, SKAP2, SKIC2, SKP1, SLC10A3, SLC14A1, SLC17A9, SLC1A3, SLC20A2, SLC22A15, SLC25A11, SLC25A15, SLC25A17, SLC25A20, SLC25A29, SLC25A38, SLC25A5, SLC25A6, SLC27A4, SLC2A1, SLC2A3, SLC30A7, SLC35B2, SLC35B3, SLC38A1, SLC39A14, SLC40A1, SLC41A1, SLC46A3, SLC4A10, SLC4A7, SLC5A3, SLC67A1, SLC6A20, SLC71A1, SLC7A1, SLC7A14, SLC7A8, SLC8A1, SLC9B2, SLFN13, SLIT2, SMAGP, SMAP2, SMIM10, SMIM19, SMIM29, SMN1, SMS, SMTN, SMURF2, SNAI2, SNAP25, SNAPC2, SNCAIP, SNRNP25, SNRPA, SNRPB, SNRPB2, SNRPF, SNTB1, SNU13, SNUPN, SNX11, SNX17, SNX18, SNX27, SOBP, SOCS5, SOCS6, SOD1, SORT1, SOX11, SOX4, SOX6, SP1, SPAG17, SPARC, SPC24, SPDL1, SPDYE18, SPDYE5, SPECC1, SPEF2, SPESP1, SPICE1, SPIN4, SPMIP1, SPON1, SPOUT1, SPRY1, SPRYD3, SPRYD4, SPTLC3, SRD5A3, SREBF1, SRGAP1, SRGAP2B, SRGAP2C, SRGAP3, SRM, SRP14, SRP54, SRP72, SRPK2, SRR, SRSF8, ST3GAL2, ST3GAL5, ST3GAL6, ST6GALNAC4, ST8SIA1, ST8SIA4, STAM2, STARD10, STARD4, STARD5, STAT2, STAT4, STC1, STEAP3, STIL, STK17B, STK33, STK35, STK38L, STOML2, STON2, STX2, STXBP1, SUB1, SUCLA2, SUCLG2, SULF2, SUSD5, SUSD6, SVEP1, SVIL, SWI5, SYNC, SYNJ2, SYNM, SYNPO2, SYT14, TAB3, TACSTD2, TAF1B, TAF6, TAF9, TAF9B, TAGLN, TANC1, TANK, TAS2R5, TATDN1, TATDN2, TATDN3, TBC1D24, TBC1D31, TBC1D9, TBCC, TBL1XR1, TBX15, TBX3, TBXA2R, TCAF1, TCEAL7, TCF7L2, TDP1, TEAD2, TECR, TENM2, TENT5A, TENT5C, TET3, TEX10, TFE3, TFPI2, TGFBI, TGFBR1, TGFBR3, TGFBRAP1, TGM2, THADA, THBS1, THBS2, THBS3, THEMIS2, TIAM1, TIMM13, TIMM21, TIMM29, TIMP2, TINAGL1, TK1, TKT, TLE1, TLE5, TM4SF1, TM4SF4, TM9SF4, TMCC1, TMCO6, TMED4, TMED9, TMEM101, TMEM106A, TMEM119, TMEM129, TMEM144, TMEM147, TMEM14A, TMEM154, TMEM160, TMEM164, TMEM177, TMEM18, TMEM184C, TMEM214, TMEM219, TMEM35B, TMEM41B, TMSB4X, TMT1B, TMTC1, TMX4, TNFAIP3, TNFAIP6, TNFAIP8L2-SCNM1, TNFRSF10D, TNFRSF11B, TNIK, TNPO3, TNRC6B, TOE1, TOMM22, TOMM34, TOP3B, TOR1A, TOR1B, TOX, TOX2, TP53, TPD52L2, TPGS2, TPI1, TPM1, TRABD, TRAF5, TRAF6, TRAFD1, TRAPPC11, TRAPPC2L, TRERF1, TREX1, TRIB2, TRIM21, TRIM38, TRIM46, TRIM8, TRIOBP, TRIP13, TRIP6, TRNAU1AP, TRPC4, TRPT1, TRPV3, TRRAP, TSC1, TSEN2, TSHZ2, TSLP, TSPAN18, TSPAN4, TSPAN5, TSPAN7, TSPO, TSPYL4, TTC3, TUBA1A, TUBA1B, TUBA1C, TUBB2A, TUBB4B, TUBD1, TUBG1, TUFT1, TUT7, TWF2, TWIST2, TWSG1, TXN, TXN2, TXNDC11, TXNDC15, TXNRD2, TYMS, U2AF1, U2SURP, UACA, UAP1, UBA2, UBAC2, UBASH3B, UBC, UBE2E1, UBE2L3, UBE2L6, UBE2V1, UBL3, UBXN8, UCHL1, UCHL3, UGDH, ULBP2, ULBP3, UNC13B, UNC13D, UNC5B, UNC5C, UNC93B1, UPK3BL2, UPP1, UQCC3, UQCRB, UQCRC1, URB2, UROD, USP14, USP39, UTP14A, UXS1, UXT, VAMP5, VCAN, VCF1, VCL, VKORC1, VMP1, VPS11, VPS25, VPS26A, VPS28, VPS53, VRK2, VSIG10, WASHC2A, WDCP, WDFY2, WDR18, WDR25, WDR4, WDR43, WDR62, WDR74, WDR75, WDR77, WDR81, WDR91, WIPF1, WNK4, WNT5B, WNT7B, WRAP53, WWC2, XPC, XPNPEP3, XPO6, XPO7, XRCC1, XRCC2, XRCC6, XYLT1, YDJC, YEATS4, YIPF2, YIPF4, YTHDF2, ZBTB20, ZBTB21, ZBTB22, ZBTB37, ZC3H4, ZCCHC17, ZCCHC4, ZDHHC12, ZDHHC14, ZFAND1, ZFPM2, ZFYVE16, ZHX1, ZIC1, ZMAT3, ZNF155, ZNF16, ZNF20, ZNF223, ZNF229, ZNF239, ZNF287, ZNF347, ZNF408, ZNF418, ZNF428, ZNF429, ZNF493, ZNF503, ZNF518B, ZNF574, ZNF587B, ZNF614, ZNF644, ZNF672, ZNF699, ZNF724, ZNF732, ZNF766, ZNF827, ZNF844, ZNRD2, ZNRF3, ZSCAN9, ZSWIM9, ZYX
